Gene lists read by software from the paper's tables and supplementary files (Rummagene). Names were converted to human gene symbols, whatever the organism studied; row order is not kept.

Genes (8): CDX2, ERG, GATA6, NR5A1, PPARG, REST, SMAD3, SP1
Column: v1.xml-Table_2-PRKACA

Genes (8): ELK1, FOXM1, HOXA9, MSX1, NFE2L2, POU2F2, TP63, ZBTB16
Column: v1.xml-Table_2-GNAS

Paper: PMC8551059
